Paper: PMC3320572
Source: Rummagene, which extracts columns of genes from supplementary tables. Genes are given as human symbols even where the study used another organism, and not in the table's order.

Column: pcbi.1002464.s002.xls-Supp_Table_2-Table_S2_List_of_all_fusion_calls_from_UHR_HBR_and_MCF7
Caption: Supporting Tables. This table contains supplementary tables supplied as multiple worksheets in support of the main manuscript.(XLS)  Click here for additional data file
Genes (69): CCDC7 CTBS CLN6 QTGAL CHURC1 ELAC1 TBL1XR1 POP1 ZNF551 MRPL17 ESR1 BCR BMERB1 CDH1 SLC43A3 ARPC4 ADAMTS19 CTNNBIP1 RIPPLY2 LSM14A SLC25A24 MARCHF2 USP31 HIPK1 BAG6 TMEM141 GCN1 RPS10 SLC29A1 ATXN7L3 TGIF2 ERCC6 CACNG4 ADAM9 FEN1 ARFGEF2 TAF4 ABCA5 PPP2CA MAN1A2 DEPDC1B SMARCA4 KIF1B BCAS3 BLOC1S1 NUP214 SIDT2 VPS35L RRM2 AMZ2 MSANTD3 ABCA1 GATAD2B BCAS4 GAS6 RPS6KB1 TRIM13 PIGX ASNSD1 MECOM TXLNG SYTL2 LRRC8B AHCYL1 EIF4E3 MYO6 POMZP3 CDK2 ZNF782

Column: pcbi.1002464.s002.xls-Supp_Table_2-Unnamed_6
Caption: Supporting Tables. This table contains supplementary tables supplied as multiple worksheets in support of the main manuscript.(XLS)  Click here for additional data file
Genes (73): ATXN7 ZNF510 FOXP1 IDS ELOVL7 RDH5 PRG2 XKR3 TTLL3 FAM171A2 PICALM SLC44A4 ADAM32 SULF2 GARRE1 RASA3 CACNG1 RRM2 PAK2 VMP1 KCNRG AP3S2 BRIP1 ELAPOR1 FRG1 SMAD4 RAD51C CCDC7 GNG5 NUP210L SENP6 ANKAR CYB5R4 FNTB DIAPH3 CCDC183 WHAMM C18orf32 ZNF776 RAB5B POM121 CRYL1 SLC27A6 HNRNPM MATN2 RHOF NUDT3 IQCK FADS2 SKP1 RAB5IF RGS17 UBE4B SYAP1 CBLN4 CLSTN1 CCDC170 MSI1 MECOM CARM1 LRRC8C CALML4 PGBD3 TMEFF1 HSP90AB1 SENP7 ABCC1 DENND2C ABL1 SLC9A8 TAGLN BCAS3 NBPF6

Column: pcbi.1002464.s002.xls-Supp_Table_3-Table_S3_FusionSeq_Calls_on_SOLiD_MCF-7_dataset
Caption: Supporting Tables. This table contains supplementary tables supplied as multiple worksheets in support of the main manuscript.(XLS)  Click here for additional data file
Genes (1859): SHC3 H2AZ2 GMPPB KLF3 SLC25A46 PARP10 KTN1 DCAF17 SLC35H1 MOGS ARB2A PASK HSBP1 CAPN1 AHNAK CDKN1A SDF4 RGL1 STX4 TRPS1 SFRP4 HSF4 CASC3 TRAF5 MED13L PSEN1 DAPP1 RIC3 GPX4 RAD23B ADCY1 KIF20B CLIC1 INO80D TIA1 SLC7A2 EFHD1 GSTM3 KCNJ3 CERT1 PNPLA7 CCNY NAALADL2 OSBPL9 IRS1 KAT7 SORBS2 COX14 DNMBP LRRC42 GSE1 YKT6 CAPN8 RNF130 DPP9 DDX18 EFNA2 N4BP1 ARHGAP24 ZNF143 SLC2A12 DENND4C ITGB1 ATP5MC2 PDE6B MAPK14 DDOST TXNDC5 TMSB10 RBM47 S100P GPATCH2 PRR13 NDUFB9 PRPSAP1 FLOT1 MAPKAPK2 VAV2 NDUFAF6 FANCD2 CCDC78 PRRC2B RAD21 FBXL18 TMTC2 CMTM4 ST6GALNAC2 EPCAM TOMM70 SF1 ANKRD50 TAF7 GATAD1 NGLY1 HLA-DOA CASP2 BBLN ABTB2 TRAFD1 SCN4A TBC1D9 CAMSAP2 ESAM NHSL3 KLHL27 RFPL4B AZIN1 AMPH PKN2 LACTB MAP4K3 GRM2 CLN6 KIRREL1 ERBB4 JUP GOLGA3 PHACTR4 SLC2A1 FOS PPP1R21 TBL3 HSP90B1 RMND1 GBE1 ARFGEF3 SORT1 MACO1 PFKFB2 PFKFB4 EXOC4 CMTM7 CAPN15 C5orf34 KIAA0319L FCAMR COPA MBTD1 AQP8 SLC7A1 SRGAP2 AMIGO2 RBM33 GEMIN5 LMAN1 DPYD CARS1 BRINP2 MDM2 BRD3 KCNF1 SPTBN1 NUP42 PREPL TMEM245 PCBP2 TMEM64 ILDR2 NEK4 SPHKAP BLOC1S2 MAL2 LURAP1L DDX54 AGGF1 PABPC4 POLR3C DHCR7 PRR14 ZMAT2 UFC1 SAMD12 ANKRD30B ANXA4 FOXL2NB UGCG NSMF PKP4 UBP1 ZNF124 ASPH FHIP1A ZNF384 VPS13B CDC50A DHX15 LYST BRPF3 PTDSS1 NEK5 PXDN TPMT GMPR2 SHB NRIP1 RAMP3 TPCN1 RAB2A PARD6B SUPT16H DECR1 SLC25A24 ADAM15 GNPNAT1 KCMF1 TET2 WWOX TTC33 HK2 ALCAM INPP4B FLNC GRHL2 ODR4 LANCL1 HMGN2 DERL1 KRT82 ARHGAP11A VGLL2 WIPI2 SLC3A2 BHLHE40 ERLIN2 PTPN3 SYVN1 NACA PYROXD2 CA12 ORC2 YWHAQ GORASP2 PRELP SLC39A6 BAZ2A CIAO1 FYB1 SACK1B SLC1A5 ITK ENDOG EXO1 GATA3 IGSF3 CARNMT1 NPEPPS FOXA1 GCA ABHD2 GAK CARMIL1 UBE2D2 ATP6V0E1 DEFA6 DYNLL2 COPG1 SETX LAMTOR4 WASHC4 NSD2 GSPT1 ZFAT DOCK8 PYGO2 REV1 DCAF12 SGCD MUC1 PRC1 CCNK SYT10 ITGB4 ZNF510 ATP1B1 SLAMF7 ADRA1A HHAT POU3F2 ADAMTS19 DSPP ERGIC3 NMD3 HDAC7 PKHD1L1 MAP3K1 NFIB COX7A2L NBPF3 RASA1 INTS8 RHEB SMPDL3A PKP2 SH3PXD2A CREG1 TREML2 PAX8 DNAJA1 ILF2 CALM1 TLK2 STAU2 PDCD10 PAQR6 PSMB2 SART1 HACD2 FANCA TENT2 INSYN1 ARNT GNA12 ABCA12 KRT19 DSTN COPB2 AP2M1 FOXJ3 SFPQ CIDEB MYBPC3 SKIL LIN7C OTUD3 DNM2 OR5V1 ACTN4 CCDC170 ING5 ARRB2 PERP GORAB LAMB2 UBQLN1 HSP90AB1 CIZ1 STAT1 ZNF282 ARHGEF12 TMEM125 PIK3R4 CDK5RAP2 NR2F2 WFS1 PARP3 NUCLEOLIN CARD19 SLC38A2 USP54 HAO1 PRKD1 MCM10 VPS28 BICDL1 AVL9 DHX29 MDC1 CARM1 SPPL3 LHX8 SLC6A14 SERTM1 EIF3I MEIS1 NUP205 MCM4 ESPL1 COL4A4 AGBL5 G0S2 PPIF NEK7 CYP1B1 LARP4 SLC4A2 LIX1 C1orf116 CLPTM1L ZDHHC13 ARL1 NDUFA10 COBL RMDN1 NUCKS1 GINS3 NRCAM RNMT ORC1 PDAP1 PLEC SPG21 YWHAB LTAP1 DCAF16 SOX4 KRT18 EPHA4 APBB2 MSH6 ATP8B2 ACP1 ELMOD1 RHOH MARF1 NRAS ITM2B YPEL5 PPM1G SOD1 LATS1 VIPAS39 CLDN3 SNX1 UBAC2 CCT4 ATOSA PHF14 MYLIP SALL2 FANCC ZBTB4 SERBP1 ASTE1 BECN1 RPA2 RTRAF FXR1 SERTAD3 KLRF1 FIS1 BAG6 BRAT1 TRAK1 ZNF664 CD9 CAPN9 MASTL AADACL3 SQLE UBE2R2 DAG1 ECHDC2 NLRX1 RALGPS1 TMBIM6 PPP1CB KLHL24 CCDC47 PTPRU DNAJA2 XPR1 ADAM17 CPE SDHB TRAPPC14 EMC2 CD63 CCT5 ELOVL6 SIDT1 NPAS3 LUZP1 SERINC5 CAND1 GK5 LRATD2 CHPT1 TTC17 HIGD2A FBXO21 MIER1 IL17RB GLE1 TMEM106C FAM20B SRRM2 ELK3 ENSA SKIC8 SNX14 HOMER2 PAWR CHD8 BACC1 ATP13A1 REM2 LIMA1 SLC25A36 SYT7 PRKAR2A ACTR1A SGPP1 LGALS3 EPS8 TASOR2 SYNPO WDR5 HOXB3 KRT8 DCPH1 STK17B ADPGK PAK2 SLC38A1 UBE2Z LLGL2 CD58 LMNA TMCC1 DDX5 RTF2 CLCC1 USP39 SIKE1 EEF1D HINFP MTMR12 PPARGC1B ANKRA2 SRSF4 GHDC YWHAG PEAK1 AHDC1 DPP7 PRPF8 SLC9A2 DYNC1I2 C11orf87 ERH S100A14 NUDT5 PLEKHA3 FH TAF8 EFCAB14 TC2N CAMLG TACC2 SEMA4C CA2 SLC44A1 ST8SIA4 CALU CHGA MCM3 GSN SDC4 SMG7 BSN SSR3 RSRC2 LOXL1 POLR2A CDC37 MBOAT1 NQO1 SRPRA SRPK2 SH3GLB2 ANKLE2 AP1S1 UFL1 ZNF706 TATDN1 RAB34 COLGALT2 SF3B3 AHCYL2 CAPN2 TRIM28 ANAPC16 EIF4E2 TSPYL5 CCNI YWHAZ FNDC4 CIT ACVR1 RBPMS ATP13A3 MBD6 MASP1 FABP2 PHYHIP ESYT1 MROH9 RAB25 BASP1 ECPAS FANCL DES LAMC1 EPM2AIP1 RIF1 SLC41A1 LTBR DSCAM LAMC2 TMEM14C ZYX STIP1 ASNS OXA1L SPIN1 MCL1 FKTN CAPN7 NUP155 HPCAL4 PFDN4 QRICH1 H2BC21 PTP4A1 CSRP1 BMP7 TUFT1 NTAQ1 MDH1 CSK ELAPOR1 BAZ1B CRYL1 CDK4 RAPGEF1 HSF1 PLPBP PPP1R15B PRKDC SENP1 ZFTRAF1 SNAP23 ERP29 PSMB5 EPPK1 CDK12 SYT6 WSB1 DLST GALNT2 LMAN2 SEC14L5 GIGYF1 TMEM9 SLMAP ATP6V1D COG5 EXPH5 GHITM MED1 LRRC47 BOD1 DLD STARD7 KAT6B NRBP1 NRROS PKIB MDN1 KCNQ3 TJP1 IRF2BP2 METTL21A RPTN SUPT6H TACSTD2 TPP1 GIPC2 PCDH7 PDCD4 S100A13 MEA1 HADHA KRCC1 PGD GLCCI1 GNAO1 SLC30A2 CPSF4 WRNIP1 MREG NUP133 FIBCD1 LRRC8D ARHGEF5 NR2F1 ELOVL1 IQGAP2 PLD2 SHROOM1 CPEB4 SLC6A3 TMPO CDV3 CHD4 KIAA0319 LRRC58 CDC50B HSPA9 ATN1 SLC25A29 TRAM1 HEY2 CD44 SLC4A10 PLK2 TYMS DCTN4 CAMSAP1 SLC27A6 ABCF1 UMPS FEM1B SDR9C7 CNGA3 UBE2E1 CREB1 OLFM1 HACL1 PXN BORCS5 TMEM26 NRP1 TUFM SRSF3 COPB1 GLUL SYN2 AQP10 GNL1 RGL2 GIPC1 PTPN14 NAB2 TPRA1 RHOA PRKAR1A PJA2 LGALS8 UBE2H AP1S3 LRP2 DELE1 EPC2 CACNA1E PSMB7 CPSF6 WASF3 RHOC RBBP6 TAF2 CUL5 SLC27A4 SEC13 TENT4A NUDT9 CNBP ADCYAP1R1 RC3H1 PDIA6 HNRNPF TLE1 NCKAP5 ESRP1 TEAD1 ATG4B TARS1 TSPAN14 KLF9 TGFBI PLCB1 SETDB1 MTSS1 ZNF830 CYP2E1 TRAPPC12 PRDX1 ASS1 STOML1 FLNB FYN NELFB NPM1 CLEC4F LRRC41 TOR1B CHD3 JMY RAE1 CCDC14 FKBP3 VWA3A VAMP8 MEAF6 HADHB PIP5K1B LAPTM4A PCDH10 PARD3 P4HB TXLNA KNTC1 IPO4 RBM5 AP4B1 GOT1L1 MBD5 PTPN7 UCP2 PIP4K2A TAS2R40 SPTA1 B2M MLEC LY9 SERPINB6 TSG101 JARID2 PPP4R3B TOMM20 ERC1 MAN1A2 GALNT17 TMEM74 TRIM37 FAF2 TAAR5 PFKP KATNA1 FAM131C ATIC ATG13 TIAL1 PDE8A RBM4B CLDN11 GSR SEMA4A EXOC5 KHDRBS1 EIF2AK1 ODAD1 CFLAR CAMKMT TMEM53 GFPT1 H3-3B BCL7B RYR2 BRIP1 NECAB1 NAP1L1 ELF3 CXXC5 NCOA2 MGRN1 UGDH MCM2 LMNB1 NDUFB6 TMEM123 RNF187 KCNJ1 DNHD1 THAP4 GNAI3 SEC11A TUBA1C PCNX3 ATXN2 SLC9A4 ARIH1 ALDH1B1 C6orf62 WDR20 MIDN SRSF9 ZNF502 GFRAL RIPK1 MLF2 UPF2 COL13A1 HDLBP NAP1L4 THRB UPF1 SIRT5 AGO2 SCAP THBS3 HNRNPUL2 SCUBE2 SMARCC1 TMA16 KLHL21 UTP25 COPS6 SURF4 VPS4A GNB2 SNX27 GNB3 EXOSC2 JTB PRR11 BUB3 TRIM5 C6orf141 FNBP1L EIF3E SPTY2D1 FUT8 PPP2R5E MGAT1 GPR19 HMCES KIAA1549L CCAR2 PSMD4 DBI ZNF740 RYBP VPS33B FYCO1 POGK VASH1 EDN1 SF3B1 CACNA1H POLG POGZ CREB3L2 CDK2 NAPRT STIM1 SEC23B BOD1L1 SLC9B1 FSTL5 VIRMA CORO1C TOB1 SKIC3 SNX9 TRIM27 CILK1 CNNM4 EIF4A1 KIF5B DDX23 CIPC PDCD1 TSN ROR1 S100A6 PTPRG SERP1 BCL7A RBSN ARPC5 SRSF5 MGST1 NYNRIN COMMD5 CCNT2 VPS37D SUB1 PRELID3B DR1 CCSAP FUBP1 ANKZF1 VCP RNF11 TMEM86B EDF1 AMBRA1 STARD13 POLR2H ZC3H6 CRABP2 STX16 KCTD6 SRSF11 DNAJC11 TEX2 ZNF300 NOP58 KHSRP NRSN1 TFG FANK1 COX5B DHX8 NADSYN1 CNPPD1 ADGRG3 KDM4A TM7SF2 ARPC2 AFF1 STC2 MIPEP SPP1 RARG ZNF618 PAPOLA TP53BP2 GRIK3 CNNM1 PDS5A DDX6 CIMAP1A CALR PPT1 HINT1 TM9SF3 NCK2 TIMELESS COMMD7 RCC2 TM7SF3 EPAS1 ELK4 MTCL2 KRT80 UBAP2L EGLN3 TPD52L1 CELSR2 AMMECR1L TOX PDLIM7 RAB5B KDM3B MDH2 MOB1A UBE2Q1 CERS2 NDC1 MFN2 ZDHHC12 KCND2 PCF11 CITED2 SELENON FDFT1 OR5H6 B3GAT3 GDI2 PTPRK PRKAG3 PCSK1 GRINA LARP1 IVD STRN4 ATPAF1 GPHN KLC2 ERBIN ACTR3 KCTD20 MBTPS1 SULT1A1 TAB2 TRIM67 PARN PPCS RHOB NSMCE2 PROM2 TRIP12 EIF3G PIP4K2C CANT1 SDK1 NUP107 SIN3A EFR3A SETD7 PIANP DMGDH STAT2 AHCYL1 PKM EGR1 EEF1G INPP5D PPIB DGUOK H2AJ SGCG SLC11A1 QSOX2 CTTN SPOPL PPP6C IRF2 TRAPPC9 GRK2 FBXW8 CLTB CDC73 CNNM2 S100A10 SRI SEMA3C GLO1 C1orf174 SF3B4 TDP2 NT5C2 FARP2 TFF1 CHPF2 SNRPC ZNF318 EIF4E1B IGF2R NUCB1 NPY1R LYPD6B WDR38 R3HDM1 OCIAD1 AGO1 MRAP2 IL10RA GAS7 P2RX4 PLCD1 NECAP2 THBS1 MFAP3L CAPZA1 TBK1 PBX1 USP48 TM9SF1 EAF1 ICA1 GTPBP2 MRFAP1 CMIP RIMKLB ARHGAP31 DAZAP2 ILF3 DYNC2I2 GPR37L1 RNPEP NXF1 SIX2 SHMT2 CDYL FLYWCH2 MAP3K3 DAD1 COX16 PAPSS1 TMC4 TUBD1 RAPH1 LY6E PRRG4 KLF10 SEC24C PTPN6 YY1 SAG SORCS2 PKP1 DCP2 PUM1 NSMCE1 GPM6A ADGRG1 CDC42SE1 MINDY1 ACTG1 PSMD14 ECE1 SUCO NOLC1 SLC35B1 NUFIP2 PACS1 SPRED2 PLOD2 TMEM70 H2BC12 BIRC6 GOLGA1 SCD CEP170B CCND1 PTAR1 SLC38A10 APRT KLF11 SQSTM1 TCP11 KCNJ10 NIBAN2 GOLGB1 ARL6IP1 DPYSL5 EFR3B OPTN RER1 MPHOSPH8 CLIC5 HIPK2 APOB CAAP1 ACTR2 YARS1 SACS BRD10 PRKCI TMEM59 USP32 FBXW11 NDFIP1 PAN2 OSBPL8 WDHD1 ATP2B4 CHAMP1 WIPI1 HYOU1 HSPA1B COX6B1 NFYC RD3 NEBL HMGB2 SND1 XPC ZFAND3 CDC42BPG VPS54 CCT3 PUM2 RNF40 SMG5 SKIC2 RAB14 XPO1 ISOC1 PSRC1 TSPAN31 GRSF1 EIF3B YAP1 CD96 TRAK2 SCRN1 CUEDC1 PFN2 METAP2 PPP1R12A PEX19 ADAMTS14 HNRNPAB EIF3A LAPTM4B CCDC12 GREB1 FXYD3 TAX1BP1 LAMTOR5 RUFY1 LYSMD1 NDUFB2 GNAQ UQCRC1 BMPR1B NCKAP1 ATXN7L3 SOX11 FIBP IQGAP1 STMN1 TOP2B CUBN RNF144B RMDN3 PAN3 NAAA GRIA1 CDH2 REEP1 CERS3 CPEB2 MTHFD1 PKP3 ANKRD34A SRRT NACC2 RPN1 RAB11A DARS1 DCTN2 CMTM6 TAPT1 KYNU XRN1 GNB1 CEP104 WDFY1 RGS3 UBR7 CAPRIN1 ZFHX3 MTR KCNK5 CLTC LYNX1 CNNM3 ISG20L2 HBP1 AGRN SGO2 SLC1A2 NAV1 DCTN1 F2R MYO5C MCAM LRRFIP1 HSD17B4 LRRFIP2 MARK3 RIMS3 SERINC3 DRD2 ZBTB38 EDEM3 VANGL1 EIF4G3 ANP32B SET CREBBP DDX46 PCYT1A DHCR24 VAMP3 DNAH12 MAT2A LDHA PCM1 SPRYD3 BPTF KIFC1 SRSF1 TPR DUSP10 HNRNPD SAXO6 ZER1 OR56A1 MRFAP1L1 WDR12 PCCB TOP6BL AHI1 SCN2A TBC1D5 RTF1 MAP1B CHMP1A MACROD2 PODXL2 GCN1 WAC PIGX TRIM58 ATP5MG RAB1A ZHX3 POR ENPEP SLC7A14 TMED2 TUBGCP2 TMEM131 TRUB2 TAF3 MTMR11 NDUFA12 EPHB4 NACC1 GID8 ARF1 SMARCA5 IRF6 SRPRB SIGIRR TOP1MT RELCH LUC7L2 TSC22D1 ASAP2 NSD1 HSPA4 TKT PCBP1 PSMA5 ANK2 EEF2 WASL LAMA5 HDGF PLOD3 ADIPOR2 EMX2 DCUN1D5 SPTAN1 JUN FGF11 PRDM1 SPTSSA PSMD6 NLN HDAC2 CROT ULK1 IMMP2L SEL1L FAM168B ADGRG5 BLVRA PDE7A SLC25A13 PMF1 ARCN1 FCRLA PRMT6 GATAD2B PRKAA1 EPN1 MTCH1 C6orf89 LIN9 DNAJB2 FKBP4 RAB10 MAML1 SLC16A4 GPBP1L1 MGP TCERG1 DOCK3 TSSK3 MKRN1 G3BP2 PIK3R1 TUBB4B UBE3B RIC8A PPM1K INSIG1 LMX1B RERG MCC PCMT1 EPHA7 DCDC2 RAB21 ELP2 EEIG1 HNRNPA2B1 PTEN DNM1 SF3B2 ATG2B PSMB1 PLAAT3 AFDN NOXA1 TBC1D14 SPTLC1 RBBP5 PAPSS2 TRPC1 RNF43 EEF1A2 PABPC1 ECEL1 LTA4H PPP1R7 RIPK2 DCLK3 GPRC5A KCNV1 SEC14L1 EPS8L2 ADK SFXN1 POLR2B OS9 UBE2I CYB561 TM9SF2 HIPK1 SH2B1 COL8A2 TMEM132A CNIH3 MAP3K2 RANBP10 PEBP1 PSMC5 ATP5PB CLTA SAMD11 ITGA3 DLG1 USP7 SF3B5 CDH1 IMMT PTPN1 INTS5 MXD1 ACACA YWHAE EML4 NCDN SCAMP2 DSP HNRNPR TMED8 HAPSTR1 NEB CGGBP1 TLCD3A ZNF746 GFRA1 POLR2J SEC63 GLB1 TSPAN15 CYB5R1 OR2G2 CNTFR GAREM1 ZNRF1 ZMYND15 C11orf58 CCNG2 PDE2A SRRM1 MYB FBP1 POFUT3 ATP6V0B PHF10 PRDX6 CKAP5 LRP11 PI4KB NUFIP1 CACNG4 USP40 CTNNA1 ZNF217 TRAT1 MRTFB TMED4 TACO1 ADAMTS18 STC1 C1orf21 NHLH1 SAR1A MYO10 YTHDF1 B4GALT1 NFATC3 EDC3 ENAH CHRNA10 SCARB2 VIP CPSF1 MYD88 TMEM43 SF3B6 CDK18 EGFLAM AGR2 ZCWPW2 PARP9 YIPF4 ZBTB1 CSRNP2 ZWINT STK38 GPR55 CENPF EIF3F ZNF652 MCM7 POLR1A PAAF1 CEP15 MAML3 FAM171B CALHM1 SP1 ADAM9 TTC39C TNPO1 ASPNAT MAN2A2 GUF1 RBM17 MTA3 USP10 RTN4 MEN1 PTTG1IP TSPAN13 OSGIN2 IGFBP2 PLXNA2 PCBD2 DAB2IP PIP5K1A ALG3 PHKG2 CRIM1 PPP2R1A SYDE2 HELZ BAMBI AKT1 SLC39A1 SPEN DPY19L4 NANS FADS2 DPYSL2 PSAP UTRN NTSR2 RB1CC1 NRARP CAPZB ILRUN IGF1R CD59 SREK1 CD46 RHPN1 ZNF248 IK PTMA SIAH2 ALAD ZIC4 TAPBP MGA LZIC ATG3 SPDEF RPA1 HSPA5 MAN2A1 HEATR1 WAPL ADAMTSL3 ZNF687 AGAP1 CANX MLPH LRPPRC ORAI1 CNOT4 PDCD6IP NELFE DAB2 SENP5 PSPC1 GRIK2 CDCA4 SMARCC2 CBX5 TPT1 HMGCL ZFAND5 CABS1 REEP3 WSB2 ECHS1 VDAC1 PANK3 SLC51A CD47 KANSL3 ASXL2 UBE2W GLRX PTPRF ITPKB CCNB1 CD164 UAP1L1 RBM15B HEATR6 HIF1A HGSNAT CALCOCO2 PPP6R3 CPT1A PTPN22 EEIG2 GABRA4 BIN2 IQSEC1 PSMD12 RPP30 ANKRD13D COPZ1 PIP4P1 ARHGAP20 SDHAF2 NET1 TPX2 XRCC5 ABCF2 RAF1 ITPK1 ATRIP CAP1 CEMIP VCAN ANKS6 KANK4 EIF4EBP2 SMURF1 TRPT1 NDUFS1 ZXDC SEC62 WNT11 ATP2B1 CST3 NPC2 LRRC31 TPBG EPHX1 TMEM248 INPP4A MAP3K9 SIPA1L1 MEGF6 KDM5B KSR2 ACADVL ADAR IGFBP5 WDR24 PTPRJ MMP15 ZMIZ1 TASP1 HTT SSNA1 DUSP1 ARSI PPM1D ARF3 SYNJ2BP APEX1 ACTL8 CTNND2 FBXO38 RAB4A MMUT RMND5B GLI3 MDK TRIR KPNA6 ATP5F1C ARHGAP1 ANGEL1 NIPAL2 BEND7 PTPRZ1 PCDH1 CHRM3 ATP5F1B SPTSSB LSS ZFP36L2 TRA2B TNK2 RFT1 PPIL6 TRIM10 EEA1 CPNE3 TRMT112 FRMPD2 ANKRD23 FZR1 LPCAT1 PNN TSPYL1 EMP2 ATF6B MIER3 ACCS BLTP3A MTFR1 BCAS3 TRAM2 CSNK1G3 PIKFYVE NPNT PREP AKR1A1 CISH EIF3H CERS5 ARFIP1 LRRC59 COQ10B AGPAT2 CHRNB4 NDUFAB1 EPB41L5 SFSWAP ALDH18A1 RSU1 BMPR2 NECAP1 KIAA1614 PEG10 AP3D1 PRSS3 SLC24A3 SAP18 ZMYND11 NPDC1 RARS1 MTF1 KLF13 HDAC1 SELENBP1 AFF4 PTMS ATXN1

Column: pcbi.1002464.s002.xls-Supp_Table_3-Unnamed_1
Caption: Supporting Tables. This table contains supplementary tables supplied as multiple worksheets in support of the main manuscript.(XLS)  Click here for additional data file
Genes (1596): ITM2B VAMP5 ESRP2 LUC7L2 HNRNPF ITGA3 SRSF9 DENND4C GLB1 HNRNPAB ALDH5A1 GTF3A E2F4 CTDSP1 SMG9 ACOT12 MAP4K2 C11orf24 GNA12 TM9SF2 DNTTIP1 ZDHHC7 RBFOX2 EHD4 KIAA0586 SYT10 PPP1R12A USP22 HMBOX1 SLX9 H2AZ2 GOLGA4 LTA4H TMEM52B GMFB UBE2G2 ZFP3 LARP4B ZCCHC3 LY6E OVOL1 BRMS1L ATM TSC22D1 APMAP SRRM2 DCTN2 COPG1 ZNF396 CCND1 BHLHE23 PPP6R2 RFC1 CNOT12 INTS14 CCDC47 CHPF2 PMEPA1 SF3A2 ZBTB33 COX7A2 CIMAP1D ALAS1 KDELR1 IDH3G KRT18 SLC7A2 TMC4 BCORL1 USP10 GPX4 SNAP29 IRF2BP1 DENR BCL2L1 TRIAP1 RIPK1 EHD1 SACK1H LARP1 GTF2H1 IFRD1 CS ATG2A IREB2 PPFIA1 PKNOX1 FBXL20 DDX54 GPR108 TMEM164 GPD1 PFKFB2 ARHGEF6 CCT4 BMP7 SNF8 ATP6V1G1 NFKB1 RAB15 FASTKD3 IQCN DISP1 BPIFB6 SERINC3 ANAPC16 ZNHIT3 STK4 TLX1 GPRC5A ROMO1 MAP2K1 CCT8 GAA MKI67 CIPC RBPJ SNRPD2 PLRG1 MBTD1 SNRPB KIF5B BTBD7 MIPEP CAMKK1 PRIM1 TRMT5 MAGED1 DNMT3B FARP1 ONECUT2 TMSB4X PAIP1 EIF3D CDC42BPB NET1 SACS ADCY1 SRCAP SYTL5 ERCC4 PLK1 PSMA7 MAN2B1 UPF3B RDM1 OSER1 CREBL2 TMEM94 RAB21 USP6 NACC1 DPM1 KTN1 EGR1 SYNCRIP NAGLU SIGLEC10 MTA2 SHANK3 CCDC78 MLLT1 SEC14L3 CKAP4 LIMK1 CYB561 TMEM258 SYVN1 PPP6C INSR TRMT112 ARL6IP1 ITGB4 ANKRD39 MGME1 RECQL4 RAC1 MAPT PYGB PSMD8 TUBB1 MGAT3 CENPB STC1 TNFRSF1A EFHD1 CLEC3A CDK5RAP3 UBA1 GATA3 LAMP2 RCN2 MTCL2 ADNP PPP2R1A ACTG1 TFAP2C RHPN1 SLC25A26 ACSS3 AKAP11 SKIC3 COX14 PTPRS TTYH3 EMC4 SURF6 ABR PLXNB2 SAFB2 EIF3H FSCB TMED8 TROAP SLC7A1 SIRPB1 TMEM106B CMIP POLR2B TUBD1 SHKBP1 EZH2 SLC38A10 NDUFA12 ARIH1 RAP2C CPT1A DCAF13 SYMPK ZSWIM4 PCED1A XPO4 PLP2 SIRAL2 RFPL4B NUP85 MTSS1 REPS2 OGDH SAMD10 STIM1 ZHX3 BCAS3 ACOX1 MTCH1 AUTS2 NDC80 APLP1 STK38 ZNF639 CMTM4 TPRN SRPK2 KHNYN TM9SF4 FLVCR2 ARMC7 PPP3CB FLNA PUF60 CTNNBL1 KCTD11 ANXA2 ZNF25 APOL1 ARFGEF2 GOLPH3L PPIL2 ELOB ATP13A3 CMBL NT5C KPNA2 SPIRE2 SUDS3 XRCC1 NIP7 PPP1R21 ADAT1 TMED4 NPEPL1 KCTD10 BCL2 PACS1 HAUS4 ZMAT2 DIAPH2 PITPNB ARG2 SRSF1 BAX PTBP3 FAM120C RAD51C WARS1 UGDH KRT13 MRAS SFRP2 A2M VPS29 CDK10 ARFGEF3 ALG13 PANX2 TFRC GHITM SEC11A LGALS3 JAZF1 IQCK REG1B THBS1 ASXL3 SLC8A3 UTP18 BCAM ATF1 RAN MLPH SUPT5H SPTSSB ZNF652 RIC8B NIPA1 PPDPF GFRA1 EMD TAF6 NFATC2IP AMIGO2 PRPF6 MYO5C KRT6C GPR179 GFI1 LAMA5 CEP170B CBX2 PDE8A MKKS SNX14 PRPF8 ALKBH5 OS9 POLR2A RDH11 CALCOCO2 B2M FAAH2 PCMTD1 MADD SMARCD1 YBX2 PRRC2B FBP1 ZNF473 ERGIC3 KLK11 RNF139 HSPA9 MGST1 SACK1B EAPP TPX2 MDK EFNB3 STAG2 NT5C2 XPO6 ATP5MJ NECTIN2 SPTAN1 TMBIM6 CRIP2 CANT1 MISP SUZ12 SEC23IP PDHA1 SLC25A39 ATP2B3 BRI3BP EIF3B IRAK4 SNX30 DAZAP1 TFF3 PLXNA3 SEC24C SGO2 TIAM1 C8orf33 SPTLC1 LSR C3 FAM171A2 SSR4 CDC50B LDLRAD3 LYSET TMEM14C ST8SIA4 DIPK2B RNF215 QRICH2 CDH2 PRKDC ESRP1 E2F3 CABP7 MAPKAPK2 WDR59 GPT2 TET2 SMARCD2 SCYL2 PSAT1 AARS1 POMT1 INVS MAP3K1 COPE IRF2BPL GRWD1 ANP32B DEK TEAD1 APOD VPS33B TMUB1 PXN NACA HERPUD1 FAM177A1 ST8SIA1 MYO1C PPM1H KIFC2 LSM14B PTCHD1 ALG9 LYST CLTC GATD3 REEP3 ARHGAP45 USF3 RPN2 DHCR7 EIF3L RNF20 RFWD3 ATP6V1E1 ARSH RBM38 NUP107 DLAT MAPRE1 LSM14A ANAPC7 PFKM ZNF182 HTR2C RBSN DNM2 MCM7 GNA13 TOMM20 ELAC2 BRD4 NRCAM LPCAT1 ATP6V0E1 STK39 ARAF PTPRK GPR173 MAPK14 ANLN LRRN4 LRP5 SF1 M6PR IGFBP5 VARS1 ZNF592 RNF114 ATP6V0D1 CHD3 ARK2N AKAP1 MACROD2 TMEM132E RIMS4 DDX27 KREMEN2 SLC12A2 ARCN1 FCAR COPS6 PSME3 MPV17 SIM2 DMPK PLOD3 FAM13C BECN1 AZIN1 TAB2 CBS HSP90B1 MATN3 SLC25A29 PCCB TCFL5 NEBL FAM47C ZMYM3 TMPO TBC1D20 TBL1X TIMELESS PRP4K EPHA4 TPR NF2 ATN1 USP15 SPTB YWHAE SHROOM2 CTIF LTBR SYDE1 CERCAM CIMIP4 POLE3 TMEM147 QSER1 SLC1A5 KIF11 ENTREP1 CDK4 TLN1 PDLIM7 GAPVD1 NOVA1 CIBAR2 CHD4 SYTL4 ASS1 PACS2 AIFM1 TRPS1 SUGP2 TMC5 ATXN10 FRS2 CABP1 PAPOLA PSMD9 DPP9 HIPK2 ZNFX1 ALG5 GABARAP PLEKHA5 FAM234B LMNB1 TMEM59 EMG1 SLC25A16 PTBP1 CAPN1 PTTG1IP SOS2 FKBP4 ATP5F1A SYNGAP1 MAP4K3 TBCB RUBCNL PSMB7 COL18A1 NUCB1 WTAP IL36B DMP1 RAPGEF1 LINGO2 SPTBN1 TRAPPC9 NARF SERINC5 NEO1 GLA PCNA CCNI RTL4 ATXN3L LIN28B MXRA5 EP300 BCAS4 SAFB TCEAL4 ATP5MC2 FOXA1 ZNF782 HLA-E ZNF217 SCNN1A H2BC12 SQOR TRAF4 LFNG MAL2 RFX2 CINP ACTR1B CLEC6A XPOT CTCF SLC39A11 HDGF SRSF2 OR6C6 CUX2 HCFC1 PLCB1 AREL1 PSMD11 EIF1AX TSG101 ISG20 OSBPL8 ABO CSNK2B RNF130 PTDSS1 IDO2 TUG1 TOB1 STOM JUNB SIRT2 G3BP2 WDR5 PPL HAUS6 ECD VPS37B TRH OAZ2 SLC6A14 NEUROD2 SLC24A3 CREBBP TMC3 PAN2 SDC4 PRKCA ZXDB INHBC ULK2 EIF4A1 CUEDC1 SIPA1L2 PITPNA ZFC3H1 TMEM87B HSP90AB1 TLK1 TRAM1 TOP2B MYBL2 FIBCD1 PRDX2 GOLGA2 RBBP7 PRC1 PAK5 TMEM131 TTC39C TRIR DPP7 UNC13A UBFD1 DNAAF3 DAD1 GSE1 DCAF8 OCRL SIRPB2 ITGAL USP6NL CPXCR1 SH3BGRL RAD21 WAPL GCNT4 B3GNT4 RAE1 IGFBP4 E2F1 TIAL1 RAB19 TRIM28 E2F8 COPZ1 SF3A1 PSMA4 ADK TRIM56 SLC37A1 DSCAM SUSD2 PABPC1 MID1IP1 FBXL18 MECP2 CNOT6 MLEC FBXW2 ARMCX5 ZCCHC14 TGIF1 C6orf89 USP32 RAB5B MCRS1 DCAF4 RASSF2 XRCC6 DNAH3 SMARCA4 GSPT1 CDH3 ZNF618 SPPL3 CADPS2 PPM1D PRRC1 VPS25 SCAF1 KCNJ11 TMEM106C ZNF507 SF3B3 NLGN2 CCDC170 GLG1 SLC38A2 UCP2 AP3D1 PDIA4 NWD1 C1QBP TASOR2 SRSF5 MYC PTP4A1 PLCB4 RSRC1 NRIP1 EIF2S1 CAPZA2 ARHGAP35 NONO LPP CDC37 DLGAP1 FLNB MORF4L2 TOP1 NIPA2 ANKLE2 NELFB NUDT5 HDLBP SCAF8 BTN2A2 SYNDIG1 INPPL1 PSMF1 BCAP31 NAGA IQGAP1 SELPLG MORC2 SCAMP5 DMD FUBP3 GDI1 SLC25A1 CD44 MYBPC2 ADAMTS19 APPL2 MCUR1 DKK1 PEBP1 ATP5F1C CRKL TRIB1 CLINT1 ABTB2 CLK2 E4F1 TPD52L1 MUC16 PAPPA ANGEL1 EIF1AD CIZ1 NSMF TMEM64 BCAS1 LOXL1 ZNF830 KCND2 PTPRT BRD3 RNASEH2B CHMP4C SEMA6D JOSD1 WFS1 ZMIZ1 KLHL28 MTA1 WDR62 SETD3 DOHH PRR11 KRT19 PSMD7 ZFP36L2 MAP3K7 AKT1 CBX6 STAU1 TCP1 RAB11A CACNG4 ECPAS CAND1 IGF2R SH3GLB2 NPC2 DYNC2I2 CLDN6 C2CD5 NUTM1 MCCD1 SND1 NDUFB5 ASH2L PITPNC1 KSR2 FAM221B NEMP1 CLDN1 FAF2 CDV3 COPS5 ATP2B1 ARPP19 ZC3H12B CUBN ATF4 AGR2 LRRC59 PNRC1 NHSL2 LDLRAD4 CEBPA ZNF256 RARS1 TIMP2 REST RTEL1 KRTAP20-3 MBOAT7 ABCC12 PPP2R5E CMYA5 TM7SF3 TYSND1 TRAFD1 AP1M2 PDXK PUS1 TNPO1 STAT1 PITPNM3 ATRN CABLES2 YES1 MMP16 CEBPG SCAP DSG3 HNRNPA2B1 DDX17 CCDC197 PROSER1 DAB2IP TKT PLEKHA2 PAK4 RAI1 SSX7 KCNJ6 RFC5 ATG101 PLD3 PUM2 PKD2L1 NRK URGCP PBX3 TAF5L CD83 SCAMP2 PCBP2 G6PD BPTF ETFA ELP2 JUP PIGQ ADGRG1 ATOSA ODAD1 BTBD1 MAPK1IP1L GPR12 RBM4B TSC22D3 ROM1 FAM50A TMEM255A PGPEP1 EIF3E NDUFC2 DGCR2 POR RASGRP4 NPDC1 ZNF304 ISOC1 NUCKS1 ZNF664 NFIB ARL15 DCXR LIG1 CDK5R1 ATP2A2 OCEL1 ELF4 SETBP1 B4GALT1 NADSYN1 SLC71A2 H2AZ1 FBXW11 ZNF837 RCOR1 CDH1 RAB11FIP4 ZNF24 SLC39A6 CALR YY1 SERTM1 CLEC16A CTTN MYH9 KCNIP4 GRHL2 CRK UBB METTL21A PIGL TOX3 OPA3 DHX16 RALGAPB BMERB1 MED13L ABCA6 AHNAK UBE2A ZMYND15 YTHDF1 DCPH1 CACNA1I TGM3 EEF2 DHX8 EPCAM AQP5 DIMT1 ABHD12 RRM1 IRS1 TRPM3 TAB3 LARP4 PKM DIRAS1 KMT5B PCYT1B UBN1 TEAD2 CDH22 DNAJA3 RARS2 PREX1 PGLS RSRC2 TJP1 MLST8 CA2 LATS2 TPCN1 CPNE3 SHMT2 MAPK1 CCDC9 TOM1L2 DLC1 METTL1 NPEPPS PPP4R3B ZBTB21 ARFRP1 RBM25 CHMP4B MBTPS1 ZDHHC9 MCM2 SCAF11 ZNF646 NFKBIA SLA2 TDRD1 RCCD1 MAGI2 CALM1 TBKBP1 SUMO3 LSM4 LRP10 RALGPS1 KRT85 FOS MEIS1 PSMD6 AAR2 GPATCH2 JUND CAMKMT FBXO17 FRMPD1 MARCKS NEK6 PSMC5 RTN3 FSTL5 STX11 TMEM65 PPP1R42 H3-3B FOXP4 P4HB GOLGA3 DSN1 IHO1 KCTD17 LTN1 EDA H1-0 MSL1 HNRNPUL2 ARF3 GRINA PLPP7 KLF4 ARSD SYT7 IQCE CAPNS1 STIP1 BRPF1 NAALADL2 MAN2A2 PRSS12 GET3 GREB1 APOL5 TPGS2 MCM4 CD47 ZC3H3 WWOX MAU2 KIAA1191 CNTROB WDR45B RET PPM1A NFIC ACLY GSN HYOU1 EWSR1 CKAP2 EIF2S3 PPP1CC SRP54 GYS1 GNS NDUFB10 SKIC8 HAPSTR1 YWHAZ POLR3E TRIM37 EDN3 EEF1A2 SKA3 NPNT IGF2BP1 CYFIP1 SIDT1 SHROOM4 SNUPN HELZ TSHZ3 BAIAP2 METAP2 TC2N B4GALNT4 USP16 PSMB5 PI4KA SMC1A EEIG1 PPIF PARD6B ITGB1 OPTC ARHGAP18 HSH2D DUSP15 MASP1 MYO16 ILF3 IGSF11 WDR55 NRP1 ERC1 WFIKKN2 TFF1 DNAJC7 RAB11FIP3 TUBGCP4 BRCA2 GCNT1 SLC7A5 LHFPL1 DIDO1 AIF1 CAPRIN1 SSR1 UBR7 KANK2 ATRX CHURC1 IMP3 DSP ERF ST13 SRSF6 HS6ST2 POMP NR2F2 ELF3 MBD6 GRB2 ATP5F1D POLR2G SRP68 AP2B1 TOP6BL SLCO3A1 TRIP6 JARID2 NDUFB9 KRT8 ASPM TRAF7 SEMA4D IMPDH1 POLG2 ZDHHC20 ABHD2 HOOK2 COX8A GIPC1 B3GALNT1 MAPK6 ADAM10 TEX2 ERP29 CBX5 NLRP4 SF3B6 PSMC4 WDR43 DYNLL2 PCNX1 BAG6 ULK1 REPIN1 ARRB2 PARVA ACTN4 SLC2A8 ZNF703 RACGAP1 STRN3 ME1 ATP10B SMARCC2 AUP1 ATP5F1B GABRA2 ATXN1 MTMR3 FAM53B MTX2 U2AF2 TTC3 CLDN7 IDH2 PPP1R14D KLF5 PFDN4 PFKP PNMA5 LPAR5 PFN1 WIPI1 RARG NOMO2 HNRNPH2 LSS C4BPA NEDD9 MGP FKBP8 UBE2Z SYN1 CCL11 VPS16 COX6B1 SPRYD3 UBE3B FTL ARHGEF18 SIGIRR ZIM3 USP9X PHTF2 TRIOBP ACSBG1 RBPMS PDE4C ZNRF1 ESD MDH2 PKD1L3 SUOX INO80C PERP LLGL2 SIPA1L1 RBM3 ST14 NINJ1 ST6GALNAC2 MAP3K3 RNF43 MBOAT1 PAPSS2 BEX3 PPP6R3 CCNG1 UVRAG ZNF280C SLC38A1 USB1 WNT7B SRGAP1 MRGBP TUBA1C SLCO1B1 KCNK7 EMP2 AARSD1 NDUFB7 ZNF384 PPP1R12C PABIR2 TERB2 VPS26B S100A14 SP2 CDC25B RAB22A NME4 CPA3 TMEM95 PSMB6 CAPN8 MAPK8IP2 SEMA3C KRT80 ST8SIA3 ZNF714 CRACR2A DCAF4L2 CPSF4 ASF1B POU3F4 NFIX CDK2 NAB2 LDOC1 MACROD1 DNAJC12 C6orf141 TMEM87A ISX TSR3 RNASEL SLC4A2 LIG3 STX16 CENPT GAB1 TAF5 ACTN1 SPTLC2 RNF40 THOC2 DDX6 DDX23 TESMIN PSPC1 ZMAT1 SGCG PDZD11 TTBK2 ATP1A3 POLDIP2 ID1 NFATC3 SERP1 KPNB1 LGALS1 MAG BRIP1 BAG3 CLTB MAGEC1 FXYD3 CLPTM1L ISM2 TLCD3A EMID1 WDR17 ACADVL CORO1C TMSB10 DDX5 MTHFSD MCL1 ETNK1 IL16 SQSTM1 CIT CLPTM1 LAPTM4A RFLNA COL4A5 ADARB2 ADAMTS20 ERCC1 AMFR INSM1 GID8 SNX12 VAMP2 TMEM98 SMARCA2 INSIG1 ZNF185 APP PAN3 GFRAL CELSR1 UGCG CASP14 ENOSF1 SLC35A2 ARHGAP6 OCIAD1 ELK3 BASP1 TCEA2 SUCO UBQLN1 RHBDF1 SYAP1 ARL13A SPPL2A DPM2 PDIA6 RYR3 SCUBE2 LAGE3 DENND5A COX7A2L NLRP5 HGSNAT CNOT2 HEATR6 BAZ2A STK24 FBRS DDX31 VPS4A NOTCH3 ENO2 CD81 SYT3 DCAF7 YWHAB PRKAR1A SPINT1 FANCL SOD1 SLC25A5 GAS7 PCGF2 ZFP36L1 ZC3H11A RAB31 TNFRSF11B UBTF YBX3 DSTN BLVRB NIPSNAP1 RAD23A CBX4 SERPINA1 GAK SENP7 KCNC3 ACTR8 BEGAIN ANKRD24 CRISPLD2 CANX RPA1 STC2 MCHR1 EEF2K SCD ETV6 GLO1 ABAT FAM110B NQO1 UBE4A ADCY6 MEF2A UBE2I PTMS TMED2 RTN1 ZNF512B EMP3 SUPT6H GTPBP1 PRKCSH SMAD3 FTSJ3 PSMD12 FDFT1 PLIN3 TMX4 TECPR2 KRAS ZNF382 SCRN1 PLEC CST3 WASL TBK1 GALNT1 GPX2 TBC1D9 SEMA4C CKAP5 DCTN5 CMTM6 ESYT1 ABI1 WSB1 STARD13 NCAM2 LDHA PTPRH PGAP6 PHLPP1 UFM1 MAP3K19 SH2D3C PEX11A CD9 STARD3 PTPN1 NEDD8 ELAVL3 NOL4L PCMTD2 XKR7 ZNF81 SUPT16H CCNY GSK3A FMR1 POLA2 SMG5 CREB3L2 NAP1L1 PIK3CG HIF1A MUS81 ADIPOR2 KATNIP TPT1 GGA1 PSMA1 IGF1R CDKN1B CAMSAP1 ACTR10 EMP1 VIPAS39 CSTB STX7 IRX6 PTPN11 ACVR1B URI1 HID1 USP5 PSAP GAREM1 MSI1 IFNAR1 PATZ1 TSEN54 STXBP4 CPSF6 SGK3 IGSF1 ING4 DAZAP2 METTL23 ZNF160 GCN1 ITPK1 SNRNP27 CD63 SERTAD3 ALCAM
